Paper: PMC12183942
Source: Rummagene, which extracts columns of genes from supplementary tables. Genes are given as human symbols even where the study used another organism, and not in the table's order.

Column: main.nxml-Table_2-GENE
Genes (6): AFG2A FMN2 FTO MECOM PRR12 PTPN11
